Paper: PMC9822106 (part 162 of 178)
Source: Rummagene, which extracts columns of genes from supplementary tables. Genes are given as human symbols even where the study used another organism, and not in the table's order.

Column: pcbi.1010761.s009.xlsx-Fib_GEMs-V3682
Genes (16): VMAC, KLHL27, GNLY, NAA16, ZBTB38, KLF9, TMEM71, EXOG, RNASEK, RCBTB2, CFAP410, GNPAT, PLCE1, PELI3, JMJD6, CBX4

Column: pcbi.1010761.s009.xlsx-Fib_GEMs-V3683
Genes (16): TMEM143, ZNF766, ETS2, ZCCHC2, PATL1, HTT, ARRB1, CCND1, GJA1, CNOT11, ZNF287, ZNF75A, CD69, SNAP47, PLPP5, GGA3

Column: pcbi.1010761.s009.xlsx-Fib_GEMs-V3684
Genes (16): MOB1B, ZCCHC8, HACE1, ZNF682, ULK2, PALM, KIAA0586, TOP3B, RNF144B, ZNF554, XPNPEP3, SYNC, MTERF1, MRPL53, ATXN1L, CEBPD

Column: pcbi.1010761.s009.xlsx-Fib_GEMs-V3685
Genes (16): HIGD1B, DUSP22, LRRC7, DNASE1, TAF1, SIDT2, VPS52, CCDC174, ZNF431, CRADD, ZNF582, RASGEF1B, SPINT2, CSGALNACT2, CAAP1, NCK2

Column: pcbi.1010761.s009.xlsx-Fib_GEMs-V3686
Genes (19): KLC1, ZNF407, TTC9, UFL1, MSL1, NUMA1, HCK, MAPDA, MTSS1, POFUT4, ATG14, ZNF276, CIART, AGPAT3, GNS, BHLHE40, SHPRH, ARID1A, FAM167B

Column: pcbi.1010761.s009.xlsx-Fib_GEMs-V3687
Genes (13): ZNF426, PXK, PDE3B, FAABTP, ZNF821, PHF3, FGD3, SLC25A26, NGLY1, DRAM1, UTY, HCFC1, ZNF585B

Column: pcbi.1010761.s009.xlsx-Fib_GEMs-V3688
Genes (18): ZC3H10, LENG1, RAD9A, DIDO1, PLA2G6, MAPK11, RECQL, SDR39U1, CMC1, MARCKS, BHLHE40, HECTD4, BEX3, COA6, ZNF439, DENND6B, MAML3, EDN2

Column: pcbi.1010761.s009.xlsx-Fib_GEMs-V3689
Genes (15): TARBP1, MAP3K12, CD300C, CD19, STX3, PLCL2, POLH, CDAN1, TSHZ2, RBM41, QRSL1, ATP8B2, CHMP6, AK9, NKAPD1

Column: pcbi.1010761.s009.xlsx-Fib_GEMs-V3690
Genes (16): KIAA0825, PLEKHH2, STRN4, GOLGA8A, SCPEP1, SUPT3H, ZCCHC10, ZNF582, RNPC3, GPALPP1, POLRMT, FABP5, WDR76, DENND11, RNASEL, TMEM204

Column: pcbi.1010761.s009.xlsx-Fib_GEMs-V3691
Genes (17): NUDT19, GPR15LG, PANK2, TNF, GUCY1A1, ADAMTS10, XPO7, VPS45, LTC4S, DUOXA2, INHBA, POLL, MBD5, HEATR3, SULT1C4, SPAST, NUP58

Column: pcbi.1010761.s009.xlsx-Fib_GEMs-V3692
Genes (18): DKK3, SYNE2, SENP7, ZNF329, PTGES, SLK, FCER1G, PLPPR2, FMO5, VPS13B, OCLN, TREM1, SRGAP2C, C2orf69, SBF2, PSD4, ZNF335, ST8SIA4

Column: pcbi.1010761.s009.xlsx-Fib_GEMs-V3693
Genes (18): KCTD7, FAM219B, ZYG11B, PTBP2, SIPA1L3, H2AC6, LAIR1, CCDC191, COL19A1, TBC1D15, RBM43, KYNU, NFIB, ENTPD4, LPCAT2, CORO7, OTUD3, ABCD1

Column: pcbi.1010761.s009.xlsx-Fib_GEMs-V3694
Genes (18): COL18A1, KRT6A, CEP126, SOWAHD, SEZ6, WDR76, CYB5R1, FAM199X, COLEC12, HMGCS1, TYW5, FAM53C, SLC33A1, DAGLB, RAD51D, CLK4, MYCL, KRT6C

Column: pcbi.1010761.s009.xlsx-Fib_GEMs-V3695
Genes (17): USP7, CST3, SELENON, NNMT, ZNF628, CDYL2, MYLIP, PPIF, JAML, FAM25A, IRF4, HIF1AN, NHSL2, LPGAT1, CKB, ZNF100, CDK10

Column: pcbi.1010761.s009.xlsx-Fib_GEMs-V3696
Genes (16): NKRF, NFKBIB, PDPK1, NBPF20, ADAMTS4, RFX5, CCDC184, RDH13, OTUD3, KDR, RGP1, PLEKHA2, HOXB4, BNIP3L, UMAD1, RANBP2

Column: pcbi.1010761.s009.xlsx-Fib_GEMs-V3697
Genes (18): CKS2, TGFBR1, ZNF528, ANKRD52, CTSV, RSKR, MUC1, TEPSIN, ABCB10, DYRK2, SDC2, KMT2D, SPRR2A, SUMO4, CLEC4A, ECE1, ASTE1, CTSZ

Column: pcbi.1010761.s009.xlsx-Fib_GEMs-V3698
Genes (18): PRKCD, CCR1, FUOM, SESN1, TMEM273, TIA1, LIX1L, LRG1, ARL17B, THUMPD1, NOSTRIN, ADA2, CLU, SMCO4, SLC46A3, ADAMTS4, GNAQ, PATZ1

Column: pcbi.1010761.s009.xlsx-Fib_GEMs-V3699
Genes (17): NRROS, MILR1, RAB31, ITGA1, USP53, SHISA2, SLC43A2, LOXL2, ZNF549, CWF19L1, CNNM3, RYBP, OPN3, PAXBP1, EPHA2, COXFA4L3, ZNF814

Column: pcbi.1010761.s009.xlsx-Fib_GEMs-V3700
Genes (18): POU2F1, SPATA20, MIB1, ZMYM5, MEPCE, PIK3CD, BEX3, HEATR3, PHAF1, LFNG, ZNF726, OMA1, GCNT4, ANXA3, ZNF525, ADAM15, HGSNAT, AGAP9

Column: pcbi.1010761.s009.xlsx-Fib_GEMs-V3701
Genes (16): PRPF18, TP53INP1, PPIL2, SLC43A2, ZNF585A, ANGPTL2, TRIM35, DTHD1, ZNF568, TAF1, MAP3K7, NPC2, NCK2, WDSUB1, ZNF549, SH2B1

Column: pcbi.1010761.s009.xlsx-Fib_GEMs-V3702
Genes (18): TRIM14, EIF2AK3, CALCOCO1, TNFRSF4, TSC1, GAPDH, ARFGEF1, PGD, ACLY, ZNF700, MVB12B, USP24, ICE2, PLCXD1, UBA7, COL9A3, CERT1, TMEM255B

Column: pcbi.1010761.s009.xlsx-Fib_GEMs-V3703
Genes (17): CREB5, GLE1, ARHGAP18, RAB20, PRDX1, SLC25A35, MMD, GABPA, GABPB2, KLHL6, CMTR1, SNN, CAMK2D, ZCCHC18, IER2, NREP, RTP4

Column: pcbi.1010761.s009.xlsx-Fib_GEMs-V3704
Genes (17): ANKRD37, SERPINB5, POLG, FCMR, ZNF287, KRT81, AQP1, AFF3, PLPP5, BCL2A1, IKBKB, SLC39A8, ZNF222, TBC1D5, PCOLCE2, TBC1D15, DHX58

Column: pcbi.1010761.s009.xlsx-Fib_GEMs-V3705
Genes (17): FSTL1, CRY1, IL1RAP, SELENOM, APOBEC3F, ITGB2, TNFSF12, JMJD6, IFFO1, NOTCH4, SPATA33, TRIM5, APC, TREM1, AEBP2, TCEANC, DRAXIN

Column: pcbi.1010761.s009.xlsx-Fib_GEMs-V3706
Genes (17): KLF9, RGP1, PPP3CB, APOL2, BNIP3L, ADAMTS1, TUBA1A, TTC21A, RRN3, ZNF764, WDTC1, CLEC11A, PLPP1, RAB11FIP1, JAM2, CIPC, IL23A

Column: pcbi.1010761.s009.xlsx-Fib_GEMs-V3707
Genes (17): NUPR1, GAK, PRKCA, CCL4L2, STRN4, CCL8, AMPD3, OAS3, TUBD1, SHLD1, NR3C1, SDC4, CPLX1, ANKS3, AKT3, GAB1, OCLN

Column: pcbi.1010761.s009.xlsx-Fib_GEMs-V3708
Genes (18): FAM111A, TSLIG2, NOL10, PDE7A, MAN2B2, EPAS1, RAD51D, RAB2B, S100A9, HMG20A, RAP1GAP2, GATA3, ANGPT2, ZNF829, GRK5, DENND10, MTMR10, BCL2L11

Column: pcbi.1010761.s009.xlsx-Fib_GEMs-V3709
Genes (17): ZFC3H1, BEX5, STX11, LFNG, SNRK, IL13RA1, PLCE1, RETREG1, CASP10, ATG13, INO80B, SPRR2G, NEK9, PCGF3, KLHL18, CLCA2, RBM12B

Column: pcbi.1010761.s009.xlsx-Fib_GEMs-V3710
Genes (17): CALML5, GSN, FHL3, FKBP4, ARL17B, NRROS, ARHGEF40, TSPYL4, ZNF18, CCDC186, CHM, PHC3, AFTPH, CSF2, LGALS7, SELL, CDK5RAP1

Column: pcbi.1010761.s009.xlsx-Fib_GEMs-V3711
Genes (17): QRICH1, CTSB, ITPR2, WAPL, AQR, DCP1A, TBX1, STK38L, ARHGEF40, CPPED1, CAMK4, PGBD2, GBP3, SYT15, SLF1, NINL, TCEAL9

Column: pcbi.1010761.s009.xlsx-Fib_GEMs-V3712
Genes (16): TBC1D10B, CCPG1, SEC23A, C1QTNF3, PRPF18, ODAD3, CCL3, RALGAPA2, NAIF1, UBN2, APH1B, KMT2B, ATG7, PGF, KRT8, TMEM161B

Column: pcbi.1010761.s009.xlsx-Fib_GEMs-V3713
Genes (16): CSF1, TANGO6, HSPA1L, BLTP2, VEZF1, RIPK2, PPP1R3B, CP, RB1, RALGAPA2, ZIK1, LIMD1, MSH3, ZNF304, HSPB1, NFYA

Column: pcbi.1010761.s009.xlsx-Fib_GEMs-V3714
Genes (17): ZNF611, ATF7IP2, PIK3C2A, ATP6V0A1, ZBTB44, ZSCAN9, SEPSECS, OSGEPL1, RNF135, RGCC, OCEL1, CFH, ZNF559, DIP2B, PXDN, SMAD5, CDKN3

Column: pcbi.1010761.s009.xlsx-Fib_GEMs-V3715
Genes (17): DOCK2, PROCA1, TMEM140, ASB8, NR2F1, PDPN, CCDC180, TNK2, SELENOP, ADAMTS6, XKR8, CD1C, DDX51, SLC25A26, NBL1, TATDN2, VAV3

Column: pcbi.1010761.s009.xlsx-Fib_GEMs-V3716
Genes (17): PHAF1, SFRP2, ZNF764, LCOR, CST3, NAMPT, CAPN10, CFH, ALG13, ALPK1, BPIFB1, MICA, ZNF646, ARRB1, UMAD1, APOOL, DSE

Column: pcbi.1010761.s009.xlsx-Fib_GEMs-V3717
Genes (15): HPS4, FGR, ABLIM1, ZNF570, SHLD1, ZNF77, MBD6, ZBTB40, GPRIN3, COL4A1, CD9, LPGAT1, CLDN5, TOX2, CHN1

Column: pcbi.1010761.s009.xlsx-Fib_GEMs-V3718
Genes (19): CNOT9, LMO2, VWF, UBE2V1, ZNF700, POLI, IFIT3, FES, MTERF2, MUC1, CAMK1D, LILRA4, PDE6B, MAP2K7, CTC1, AHR, VCPKMT, ZBTB1, NLRX1

Column: pcbi.1010761.s009.xlsx-Fib_GEMs-V3719
Genes (17): GOLM2, AGK, PLAG1, ABI3BP, TMEM209, DYNLL2, RNGTT, TUBGCP6, STC2, CPEB3, CRCT1, SLFN12, UGCG, NOCT, KIAA0586, NTRK2, NRP2

Column: pcbi.1010761.s009.xlsx-Fib_GEMs-V3720
Genes (16): DSG3, SLC38A7, SAMD4B, SNTB2, ZNF562, EEIG1, TBC1D4, TUBGCP6, VAV3, BST1, MROH8, ZC3H10, FAM221A, ST3GAL5, GTF3C1, PAPOLG

Column: pcbi.1010761.s009.xlsx-Fib_GEMs-V3721
Genes (15): CD6, TBC1D5, CXXC5, ZNF142, SUPT20H, ITM2C, MMAA, PRPS1, CPSF2, NSUN6, TAB2, ZNF738, ACTA2, LCORL, TP53INP1

Column: pcbi.1010761.s009.xlsx-Fib_GEMs-V3722
Genes (17): FMNL3, LYRM7, TIMP2, H2BC5, HIF1AN, ADAMTS6, PRH1, AARSD1, MTHFR, SELL, CHI3L1, SARM1, PBX4, GASK1B, APOL1, SLC25A26, XPC

Column: pcbi.1010761.s009.xlsx-Fib_GEMs-V3723
Genes (16): FAM53C, C2CD5, ABCA2, ZNF227, INHBA, SMPDL3A, TBC1D2B, SAMD9, EFR3A, ISLR, TMEM40, RHBDD1, DGKQ, PRKCE, GPALPP1, YPEL1

Column: pcbi.1010761.s009.xlsx-Fib_GEMs-V3724
Genes (17): MOAP1, F2RL3, ZFAND2A, TOP2B, DDX39B, ADAMTS4, IRAK4, ADAMTS10, TCEANC, MINDY1, ZNHIT6, MAP1B, CADM1, HBA2, THAP2, SP140L, SMIM14

Column: pcbi.1010761.s009.xlsx-Fib_GEMs-V3725
Genes (19): IER3, HELZ, USP20, BICRAL, TATDN2, MKLN1, PYGO2, TUT1, CTCF, UBE2W, MRPL38, FZD10, FBN1, FLOT2, AMT, RYBP, JAKMIP2, ACTG2, KHDC4

Column: pcbi.1010761.s009.xlsx-Fib_GEMs-V3726
Genes (15): RNASEK, AHI1, TIMP2, OCLN, PSCA, IFI30, FAM184A, GALNT1, SUPT20H, MAP4K4, BNIP3, SLC7A7, GMPR, PTCD3, SP140

Column: pcbi.1010761.s009.xlsx-Fib_GEMs-V3727
Genes (18): ZNF432, THSD1, ATE1, BCAS3, OAF, IFI30, CHKB, CNNM2, MAN2A1, AOPEP, KCNMA1, ZNF302, RNF39, SULT1A3, STAM2, USP24, CNOT10, ADAM19

Column: pcbi.1010761.s009.xlsx-Fib_GEMs-V3728
Genes (19): EIF5AL1, SNN, ZNF800, SPON1, SETD1A, NOP9, INTS1, WDR82, ATP5MGL, SPRTN, INPP5K, KRT78, MOSPD2, WWTR1, COQ10A, TCEANC2, TFEB, PLA2G7, ZNF778

Column: pcbi.1010761.s009.xlsx-Fib_GEMs-V3729
Genes (14): KIAA0040, PPP1R3E, SPRR3, VCL, LBH, MYH11, ZNF182, SULF1, TBPL1, PPP1R3F, ABRAXAS1, ZNF678, SP140L, DHX57

Column: pcbi.1010761.s009.xlsx-Fib_GEMs-V3730
Genes (15): BLVRB, MAP1B, ZXDC, MRPS24, ADM, C18orf32, PPP1R3D, ALOX5, EMILIN1, SPRR2A, NUP50, C2, IDE, EMP2, S100A9

Column: pcbi.1010761.s009.xlsx-Fib_GEMs-V3731
Genes (17): NCBP3, SENP1, EDN2, SAP25, KRT86, KIZ, CEP290, POC1B, COL3A1, CACNB1, FAM78A, CCDC57, REV3L, PAXBP1, GPANK1, CRISPLD2, FBXL17

Column: pcbi.1010761.s009.xlsx-Fib_GEMs-V3732
Genes (16): RPAP2, OTUD3, PAQR8, PCED1A, TMEM40, AQP9, HDAC9, MAPK8IP3, CEP192, ALDH1A3, TAB2, ANKAR, HEXIM1, KCNE3, UMAD1, SLC4A8

Column: pcbi.1010761.s009.xlsx-Fib_GEMs-V3733
Genes (16): ZNF510, BLVRB, VPS18, ABLIM1, ZMYND11, FTH1, CEP57, DYRK1B, MAP3K1, LGALS1, RNF214, MAP2K7, KLHL12, ARIH2, DCLRE1C, EXD3

Column: pcbi.1010761.s009.xlsx-Fib_GEMs-V3734
Genes (18): COMP, DGKD, AGFG2, FSD1, CEP57, XKR8, PDE9A, QPCT, USP47, ZNF830, PTGR3, WDR11, ZMYM3, GSAP, ZNF770, MYO6, CCL2, ZFAND2A

Column: pcbi.1010761.s009.xlsx-Fib_GEMs-V3735
Genes (18): CLEC16A, ZNF606, RPS6KA5, CSF1, NHSL2, C1orf21, DGCR8, DST, PGM2L1, SLC16A4, TPPP3, RABL2B, RHOJ, CPAMD8, IL10RA, ITPR2, OXNAD1, ZFHX3

Column: pcbi.1010761.s009.xlsx-Fib_GEMs-V3736
Genes (18): TPM2, MT1H, SNX9, RNF38, IGFLR1, PRKAG2, SLC9B1, PDS5A, DGKH, BNIP3L, TCF20, NIPAL3, TFCP2, TYMP, ZNF487, C10orf95, ZFR, PIK3AP1

Column: pcbi.1010761.s009.xlsx-Fib_GEMs-V3737
Genes (15): NPIPA1, MAL2, LRIF1, ATP10A, ATF5, SCO2, CLCN6, MBTPS1, TMEM106A, ABCD2, NR4A1, ZCCHC7, KRT4, LRRC7, ZNF766

Column: pcbi.1010761.s009.xlsx-Fib_GEMs-V3738
Genes (17): TPPP3, ZNF792, ZNF277, FBLN7, LRRC8B, SUPT20H, SMAD3, RNF6, LEMD3, HELZ, DDX51, CISH, HDIP1, TMEM161B, DUSP28, SENP5, MSL2

Column: pcbi.1010761.s009.xlsx-Fib_GEMs-V3739
Genes (16): ATP2B1, LY75, BCL2L14, SMAD5, ZNF747, SERPINH1, FBN2, MLH3, GPNMB, SOSTDC1, NAIP, BCL2L1, PYROXD2, MON1B, AGAP2, THSD1

Column: pcbi.1010761.s009.xlsx-Fib_GEMs-V3740
Genes (18): DNAJC13, ZNF830, ZG16B, CSRP2, TTC21B, DENND4B, LZTR1, PUS7L, MDK, TXNDC11, ZNF222, FDCSP, IL18R1, SETDB2, TWIST2, TGM2, SNAPC1, CD93

Column: pcbi.1010761.s009.xlsx-Fib_GEMs-V3741
Genes (17): IRF2BP2, AK9, AMFR, SAP30, PCIF1, COL5A2, ZNFX1, DOCK10, MTREX, VAMP1, TIPE2, RIC8B, PPWD1, KIF3A, SAMD4A, ALDOC, TUT1

Column: pcbi.1010761.s009.xlsx-Fib_GEMs-V3742
Genes (16): UHRF2, GTF2H2C, PI4KB, ZNF641, MLLT6, DENND1C, MMP25, FSAF1, ZNF761, PALM, ZNF546, KANSL2, ICA1, PITPNC1, WFDC1, TMX3

Column: pcbi.1010761.s009.xlsx-Fib_GEMs-V3743
Genes (16): HENMT1, REC8, BCO2, COG5, TAF8, TNKS, ANKRD37, HIC2, SOCS7, C21orf91, PIF1, DNAJC13, IFITM1, LRBA, KLK5, TLR5

Column: pcbi.1010761.s009.xlsx-Fib_GEMs-V3744
Genes (18): ACSL4, MAP1B, CCDC14, CD80, GPS2, TRIM4, MED1, PRRT3, FXYD1, S100PBP, CTC1, SORD, NACC2, SNX9, MEF2A, AQP3, MTMR11, PDPN

Column: pcbi.1010761.s009.xlsx-Fib_GEMs-V3745
Genes (16): SEC23IP, FBRSL1, TRMT1, RAB5B, IKZF4, LAMA3, CBLL1, PABPC3, FAXDC2, METTL17, SLC16A10, PLEKHG3, SPHK1, RBM45, FPR2, HNMT

Column: pcbi.1010761.s009.xlsx-Fib_GEMs-V3746
Genes (17): FILIP1L, KIFC2, SLF1, KLF10, LRRC27, GZMB, ABL2, MMD, LIPA, TNK2, HTT, JSRP1, NR2C1, PDGFRL, TRAPPC9, PRR5, KAT6A

Column: pcbi.1010761.s009.xlsx-Fib_GEMs-V3747
Genes (17): A2ML1, PPP2R5E, NPHP3, MIOS, ZNF230, NOL4L, DPYSL2, TMEM106B, ZNF675, GSTM3, CAMK1D, BCLAF3, FAM117A, TSPOAP1, PHF2, CNST, PLAUR

Column: pcbi.1010761.s009.xlsx-Fib_GEMs-V3748
Genes (16): SAMD8, ITPRID2, UNC13D, GALNT7, TP53INP1, AOPEP, DYRK1A, RETREG3, IFITM3, EPB42, CCDC71L, IGFBP3, TBPL1, LAMC2, SMAD3, ZNF281

Column: pcbi.1010761.s009.xlsx-Fib_GEMs-V3749
Genes (16): DGCR8, BLOC1S6, GNB4, ZC3H12A, PEX39, TOM1, TGFBI, ASPSCR1, CEP85L, SARM1, TOGARAM2, TNFSF4, CSNK2A2, IL6, RASSF3, RRAGD

Column: pcbi.1010761.s009.xlsx-Fib_GEMs-V3750
Genes (15): FOSB, ZNF692, IL13RA1, H2BC15, GRN, ACAA2, DIRAS3, ZBTB44, ZNF571, CNOT6, DENND4C, AASDH, CEBPB, TANGO6, FBLN5

Column: pcbi.1010761.s009.xlsx-Fib_GEMs-V3751
Genes (16): SLC71A2, ZNF143, STAM, THAP1, LGALS7B, NCBP3, STS, MSI2, DCP2, CAVIN1, ZNF668, SLC7A6, TADA2B, SAMD10, BCL3, PTPRN2

Column: pcbi.1010761.s009.xlsx-Fib_GEMs-V3752
Genes (17): ARIH1, TBKBP1, ATF7IP, DICER1, ACACB, ITFG2, ELN, ARAP1, TAPBPL, SIRPB2, PRR12, PHC2, SLC24A1, DHX57, NUPR1, NBPF3, DTNBP1

Column: pcbi.1010761.s009.xlsx-Fib_GEMs-V3753
Genes (17): ADRB2, CLK4, RAB11FIP2, ZNF331, MTMR10, KYAT1, HDAC7, CXCL1, CEP350, NOMO3, ZDHHC18, SRGAP2C, NRP1, RFESD, TMEM204, CXCL16, TNRC6A

Column: pcbi.1010761.s009.xlsx-Fib_GEMs-V3754
Genes (18): FBXO33, ZNF688, TNFRSF1B, PLEKHM1, RIC1, SLFN13, CPM, NPPC, MACC1, GOLPH3, TNRC18, SLC7A5, DYRK2, TSPAN5, CAVIN1, CRABP2, TTC13, CES4A

Column: pcbi.1010761.s009.xlsx-Fib_GEMs-V3755
Genes (19): UNKL, SETD6, KRT6A, LY96, SLC7A5, ADAT1, SETDB1, G0S2, GRIPAP1, ABCA5, THAP1, ST3GAL5, CEACAM1, PDE9A, MDK, FIBIN, TNFSF12, PLBD1, C2CD3

Column: pcbi.1010761.s009.xlsx-Fib_GEMs-V3756
Genes (16): ITGA1, C5orf63, ZFX, GARIN2, SNX29, RABL2A, SPATA13, PLCB2, UAP1, METTL22, FN1, VPS52, RENBP, MMRN1, STX3, WDR27

Column: pcbi.1010761.s009.xlsx-Fib_GEMs-V3757
Genes (18): PDLIM5, SMPD1, B3GNT2, FIZ1, VPS8, ACOT4, ZNF28, ZBTB20, APBA2, TIRAP, TRMT10C, RHPN1, ZFAND2A, YBX3, TSPAN32, GDF15, CRTC3, TCEAL9

Column: pcbi.1010761.s009.xlsx-Fib_GEMs-V3758
Genes (17): PTPRE, IKBKE, POGK, ANKRD27, H1-0, BRPF3, CTSS, ZNF836, PRKAG2, TNC, ZNF429, RNF168, ARPIN, CLCN7, VPS8, NCK2, MAGIX

Column: pcbi.1010761.s009.xlsx-Fib_GEMs-V3759
Genes (17): KCNE4, ANKHD1, FCSK, KLF11, APOBEC3D, TCP11L2, OTUD1, SPIN4, RAB24, ABHD15, CASP2, ATP6V0A2, ZNF573, TAF1C, SNIP1, NR4A1, CDKN1C

Column: pcbi.1010761.s009.xlsx-Fib_GEMs-V3760
Genes (15): TPCN2, APOL1, OASL, DIS3, RNF168, KIF1B, TNFRSF12A, ATXN7L1, DISC1, CCR10, MAP3K8, FGFBP3, MAPKAPK2, IL6ST, PDZD8

Column: pcbi.1010761.s009.xlsx-Fib_GEMs-V3761
Genes (17): GLCCI1, MSC, PRMT7, TMLHE, ZNF566, TNIK, NACC2, CASD1, MIOS, SMIM14, AGTPBP1, ALDOC, GNA13, SPARC, ZNF266, GOLPH3, CENPC

Column: pcbi.1010761.s009.xlsx-Fib_GEMs-V3762
Genes (18): TMLHE, DSE, RNF4, PMP22, ARAP2, ZNF333, SNAI2, PDGFRA, SLC9A9, TMEM131, HGF, ZNF808, IFIT1, AP4E1, UCHL1, EPHA4, SPINK5, WRN

Column: pcbi.1010761.s009.xlsx-Fib_GEMs-V3763
Genes (15): RHBDD1, PGAP6, UIMC1, LRRC8C, B4GALT5, PECAM1, SLC25A45, MFSD8, PAEP, HOXB3, TRIM73, ZBTB22, SAMD1, RPP21, CEP120

Column: pcbi.1010761.s009.xlsx-Fib_GEMs-V3764
Genes (15): AKTIP, DCAF8, SFMBT2, DMAC2L, STEAP1, ARHGAP27, MTERF2, MICAL1, SOCS3, POLR1F, TLR5, CCL19, SLC26A2, FAS, PPP6R1

Column: pcbi.1010761.s009.xlsx-Fib_GEMs-V3765
Genes (17): KLF8, UPP1, AKAP7, SPAG9, ATP1B3, MAP2K4, MAPK11, DUSP5, FAM91A1, SNED1, DNAJC27, EDN2, NT5C2, GMCL1, SLC25A42, ENG, KBTBD7

Column: pcbi.1010761.s009.xlsx-Fib_GEMs-V3766
Genes (16): PRMT7, SLC7A11, ZC3H10, H4C5, STMN3, PCNX4, TIAM1, MAP3K7CL, RCHY1, DUSP6, S100A16, TMEM192, CD200, ZCCHC3, SETD5, GABARAPL1

Column: pcbi.1010761.s009.xlsx-Fib_GEMs-V3767
Genes (18): U2AF1, ZNF839, MDC1, RASSF3, GADD45G, MMP14, B4GALT5, TMEM131L, HSPH1, DPP8, SLF2, C1QTNF3, IL7R, ZNF397, ARHGAP25, SCAF4, GOLM2, XPO4

Column: pcbi.1010761.s009.xlsx-Fib_GEMs-V3768
Genes (17): NCOA6, TNC, ZDHHC20, ANK3, SLC25A26, NCDN, RAB31, PRR5L, UFL1, MFSD11, S100A9, FOXJ3, NPRL3, OTULIN, H1-4, PUS10, ZNF224

Column: pcbi.1010761.s009.xlsx-Fib_GEMs-V3769
Genes (17): GPX2, CYP1B1, CCL11, PRPF18, RPAP1, SOD2, PRSS23, ZNF134, ITM2C, LAMA4, ZNF862, KLF11, UPP1, EDN1, DENND6A, GLIPR2, MILR1

Column: pcbi.1010761.s009.xlsx-Fib_GEMs-V3770
Genes (15): SSH1, GASK1B, CD248, ZCCHC3, ZNF200, TRMT10B, TMEM106A, MYL9, FPR2, SLC15A4, FAM221A, USP36, POGLUT1, PHF3, SS18L1

Column: pcbi.1010761.s009.xlsx-Fib_GEMs-V3771
Genes (17): RBM48, FBXO33, FLOT2, BRWD3, TBK1, RNF4, NTRK2, CNNM3, SFXN3, KLF10, SPINK5, FRS3, INO80D, WDR89, ITGA10, CSF2RB, ATXN1

Column: pcbi.1010761.s009.xlsx-Fib_GEMs-V3772
Genes (16): HENMT1, ZNF43, RGS1, KIF21A, KSR1, ZNF551, SHROOM4, CHI3L1, TXNIP, ZNF16, UBE2S, CAVIN3, SRCAP, BIRC5, LYAR, MAVS

Column: pcbi.1010761.s009.xlsx-Fib_GEMs-V3773
Genes (13): ADM, RBM43, SECISBP2L, PTGDR, TMED5, IL1RAP, APOC1, PGD, DAPL1, DOT1L, HECTD4, ERMP1, ITPR2

Column: pcbi.1010761.s009.xlsx-Fib_GEMs-V3774
Genes (17): RASA4, KCNJ2, STX16, AGK, PGAP3, ZNF264, UIMC1, SPOPL, IFITM1, SHLD1, SYNJ2BP, RELCH, ATP10D, JCHAIN, ERRFI1, EXOC3, PLEKHG3

Column: pcbi.1010761.s009.xlsx-Fib_GEMs-V3775
Genes (18): TAF3, RGS1, P2RY11, FBXL20, FOSL2, RNF135, WNT5A, ANKDD1A, PROB1, RFX5, SULT1A3, PROSER3, MAP3K7, GBP5, GSDMB, CRIM1, RFX2, GK5

Column: pcbi.1010761.s009.xlsx-Fib_GEMs-V3776
Genes (15): EFNA1, AEBP1, SLFN12, EDN1, COL18A1, ZNF684, TMSB15B, ZNF273, ZNF445, SH3BGRL2, GLMN, ADGRL4, TMEM45A, ASTE1, CRCP

Column: pcbi.1010761.s009.xlsx-Fib_GEMs-V3777
Genes (17): STN1, ZBTB11, EBLN2, TUT7, SETD1A, BOLA2B, CALD1, TCEANC2, GUCY1A1, DENND2C, CCND2, MT1F, ZFYVE27, IKZF5, LHPP, LRRC69, ARHGAP17

Column: pcbi.1010761.s009.xlsx-Fib_GEMs-V3778
Genes (16): CACNB1, KBTBD7, LRIG2, ALDH1A3, IL17RA, PILRB, USP21, UBE3D, NTNG2, IRAG2, SERPINH1, PPP3CB, ZNF703, NDRG2, ERGIC1, SPTBN1

Column: pcbi.1010761.s009.xlsx-Fib_GEMs-V3779
Genes (18): NPDC1, SH2B1, FAM117B, ZNF568, THAP5, SAXO6, MAN2B2, FMNL3, NCK2, USP18, MIGA2, FAP, GSTP1, SLCO4A1, RABGAP1, AGER, HCK, RANBP10

Column: pcbi.1010761.s009.xlsx-Fib_GEMs-V3780
Genes (17): KRIT1, MDM2, GAS1, DGKQ, PAPOLG, PNPLA6, KRT8, DZIP3, SETD5, KRT16, APOLD1, FIG4, PROB1, REV3L, F2R, ELMO2, ZEB1

Column: pcbi.1010761.s009.xlsx-Fib_GEMs-V3781
Genes (16): RNF130, SPAST, RABGAP1, DENND10, MTA2, TNFRSF10A, BLTP3A, LRRC14, CDH11, CHD1L, RASD1, COCH, WASHC2C, HES1, N4BP3, SYTL2

Column: pcbi.1010761.s009.xlsx-Fib_GEMs-V3782
Genes (18): USP9X, CCDC91, TSPYL4, TMEM200A, SMAD7, LRCH3, RFX1, MMP12, MT1M, GSR, SPATA20, SRGN, TTC39B, AEBP1, HDAC10, CTSO, AASDH, TBC1D19

Column: pcbi.1010761.s009.xlsx-Fib_GEMs-V3783
Genes (16): CPSF2, TCTA, MT1G, SYNC, HPS4, SAP30, MLLT11, RORA, AGPAT3, PROX1, ASAP1, ZNF841, ADAM28, MARCKS, RXRA, MED29

Column: pcbi.1010761.s009.xlsx-Fib_GEMs-V3784
Genes (15): ZNF439, PNP, CLDN11, CSGALNACT2, DEPP1, SH3BP2, ZNF319, MMRN1, SNRK, GALNT10, ZNF507, CLSTN1, DES, LAPTM4A, PLCL1

Column: pcbi.1010761.s009.xlsx-Fib_GEMs-V3785
Genes (19): HIP1R, PARD6A, SMAD3, ACOT4, BOLA2B, EHMT2, SGSM2, GCH1, ZNF84, RNASEL, AP4S1, INSIG1, TENT2, NFYA, TBC1D9, RDH10, FBXW11, MMGT1, KDM5C

Column: pcbi.1010761.s009.xlsx-Fib_GEMs-V3786
Genes (18): CLCN6, THBS4, PRR5, GCNT4, KIAA1143, ITGAX, DAPK1, SUPT6H, POLR3E, ADA, BTN2A1, RNF169, CXXC5, OTUD1, TNRC18, XPNPEP3, VPS13D, TOR4A

Column: pcbi.1010761.s009.xlsx-Fib_GEMs-V3787
Genes (17): ANKRD37, SH2B2, CCDC152, SMCHD1, ERGIC1, GALNT1, ZNF100, TDO2, USP36, C5orf22, ICA1L, HECTD4, LIMA1, TMEM120A, NAA40, ARMCX5, EIF2AK3

Column: pcbi.1010761.s009.xlsx-Fib_GEMs-V3788
Genes (16): CCDC126, TSLIG2, GLUL, SLC38A7, METTL22, CRYAB, ITFG1, COQ10A, CDK5R1, ZNF764, FYCO1, TOX2, RPAP1, PLOD2, DDX60, TGFBR3

Column: pcbi.1010761.s009.xlsx-Fib_GEMs-V3789
Genes (17): HILPDA, CDC42EP4, SESN2, CXCL2, CAMK2G, MAN1A1, CYRIA, TMEM135, IFIT2, PDS5A, PACS1, CHRNB1, BCLAF3, SMARCC2, PCDH9, SCAI, CDHR3

Column: pcbi.1010761.s009.xlsx-Fib_GEMs-V3790
Genes (16): P4HTM, PIEZO1, LCN2, LYST, CFB, ARID1A, MTMR11, VAMP4, TUBGCP6, TNFAIP3, SYNE3, NFATC1, COG5, ACSL6, ADAM15, JAKMIP2

Column: pcbi.1010761.s009.xlsx-Fib_GEMs-V3791
Genes (17): BRD10, PDK1, HHAT, EXOC2, SPOP, FBN2, RAB11FIP1, GAN, USE1, TUG1, IL10RA, SLC25A53, RIPK3, ZNF350, TTC12, ZNF587, LCORL

Column: pcbi.1010761.s009.xlsx-Fib_GEMs-V3792
Genes (18): MPPE1, LTA4H, MICAL3, UBA7, USP25, SLCO2A1, ELL, BBS2, KRT6C, ZFAT, FRMD3, ZNF382, CAVIN3, PTGIR, RHOU, C2CD5, SULF1, EIF3C

Column: pcbi.1010761.s009.xlsx-Fib_GEMs-V3793
Genes (16): GPR155, ZNF117, DIP2B, EMP2, ADAM28, OMA1, MMP13, AP5Z1, GMFB, INTS4, GARIN2, SLC22A15, BICC1, KANSL3, PAQR8, RAB31

Column: pcbi.1010761.s009.xlsx-Fib_GEMs-V3794
Genes (18): SETDB2, CCL3L3, FLVCR1, SLFN12L, PSTPIP2, TMEM170A, TRMT10B, RASA4, STRADB, ADAMTS2, FAM53C, FBXO32, CD300E, THSD1, TAB3, ZNF143, PFN2, TF

Column: pcbi.1010761.s009.xlsx-Fib_GEMs-V3795
Genes (15): TCEAL9, IL1B, CDK11A, WIPF3, LIG4, ATP7A, LRRC25, COL4A2, INPPL1, C11orf21, IPCEF1, ATP13A2, PKN2, DSE, SBSN

Column: pcbi.1010761.s009.xlsx-Fib_GEMs-V3796
Genes (18): CLMB, TRIM11, FBRSL1, PANK3, CUL4B, EGR3, FNIP2, ANKZF1, PTBP2, KANSL1, GBP5, MICA, ZNF383, KIAA0586, STK11, SGSM2, TTC38, UBA1

Column: pcbi.1010761.s009.xlsx-Fib_GEMs-V3797
Genes (16): KLHDC10, NKAPD1, ANKRD44, CATSPER2, NGLY1, NT5C2, KIAA1958, SUPT6H, ETS2, DAAM1, ARSB, PIGM, CD302, ARMCX4, PLXNA3, VPS13B

Column: pcbi.1010761.s009.xlsx-Fib_GEMs-V3798
Genes (18): SNED1, ETNK1, SBF2, PNPLA2, CEP350, CYB5D2, QSOX1, SGK3, PCYT2, ITGA1, C2orf68, MLH3, P2RX7, CSNK1G3, GPR160, C1R, PAXIP1, TRPV2

Column: pcbi.1010761.s009.xlsx-Fib_GEMs-V3799
Genes (19): CASC3, CMC1, PTPRS, MCM3, RALGAPA2, ZNF331, FRY, FBXL17, UVRAG, SLC38A9, NVL, IFI44, RALGDS, VPS41, SMNDC1, MVB12B, ADM, RABEP2, MMS22L

Column: pcbi.1010761.s009.xlsx-Fib_GEMs-V3800
Genes (17): APOBEC3G, ZNF564, LRP1, SNX29, TLNRD1, TMEM65, NUDT19, GPR65, SGPP1, SLC25A42, GMEB2, WDFY1, PTMA, CTBS, ZNF836, XPO4, NOTCH1

Column: pcbi.1010761.s009.xlsx-Fib_GEMs-V3801
Genes (18): MIDN, ADA, ZAP70, ABLIM1, ETV7, PGAP1, RELN, DDX60, SOCS2, AK5, ADGRE2, SENP1, ZNF787, TDRD7, COL4A1, CNOT9, CCDC174, WDR83

Column: pcbi.1010761.s009.xlsx-Fib_GEMs-V3802
Genes (18): SRGAP2, S100PBP, WHAMM, TSPYL2, GJB6, SNCA, AMMECR1, RUFY2, ZNF107, ANKZF1, NPIPB15, ZCWPW1, KREMEN2, NFX1, RDH5, POLR2M, APOBEC3D, PHACTR1

Column: pcbi.1010761.s009.xlsx-Fib_GEMs-V3803
Genes (17): BKGD, SLCO2A1, RHBDD1, AP1S3, TATDN2, DIABLO, NUDCD3, PIK3C2B, AKAP17A, TMEM191C, PPM1A, FUT7, AP1AR, CLCA2, MPP1, ZNF7, TMEM60

Column: pcbi.1010761.s009.xlsx-Fib_GEMs-V3804
Genes (16): TMEM200A, PIM2, ZCWPW1, DDHD1, CNOT11, GNG11, PLEKHA2, CBR4, DOP1A, ZNF813, MMS22L, DENND5A, ASAH1, MAP2K6, AFF1, ACLY

Column: pcbi.1010761.s009.xlsx-Fib_GEMs-V3805
Genes (16): MATN3, ABCA5, ARHGAP35, CCN2, MAP1LC3B2, APOE, SF3B3, TSHZ1, PROX1, ZNF484, ZNF687, ZNF800, RBP5, AKAP11, ZNF703, LYZ

Column: pcbi.1010761.s009.xlsx-Fib_GEMs-V3806
Genes (17): RFXAP, CWC22, TMEM170A, DAPP1, BAMBI, NECTIN4, KRT80, YOD1, MCM5, CAPN7, TLR5, POLD4, ZDHHC18, RAD9A, DYRK1A, KLF12, ZKSCAN3

Column: pcbi.1010761.s009.xlsx-Fib_GEMs-V3807
Genes (17): SGSH, PRSS23, NEXN, DMGDH, ACBD4, TPM2, KLK8, TFE3, ZNRF1, NFKBID, FRAT1, MTMR4, LZTR1, NAIP, AGL, PI4KA, CALML3

Column: pcbi.1010761.s009.xlsx-Fib_GEMs-V3808
Genes (19): TNRC18, JAG1, TMLHE, MTUS1, SMAD9, METTL18, NEFL, ARL14EP, ELMOD3, MADD, NAPEPLD, IL11, IL4I1, HACD1, ZNF304, IGHMBP2, MS4A6A, CTSK, ASXL2

Column: pcbi.1010761.s009.xlsx-Fib_GEMs-V3809
Genes (16): FBXL5, CH25H, ZXDA, ABLIM1, DLC1, NEK5, PDK3, ZMYM6, CENPV, PXK, SC5D, EMP2, CSAD, MXRA5, CUX1, MTMR3

Column: pcbi.1010761.s009.xlsx-Fib_GEMs-V3810
Genes (14): AREG, TPCN1, MT1M, SLC2A11, KIAA1328, ANKRD52, DCAF16, AGPAT3, LCAT, DBT, DSP, SEL1L, GAB3, ZBTB10

Column: pcbi.1010761.s009.xlsx-Fib_GEMs-V3811
Genes (16): TNS2, KIAA1328, ZSWIM6, LMTK3, STK32C, PRR5L, CARS2, PCSK1N, IL1B, SCPEP1, HERC1, BOD1L1, DIPK2B, DRAXIN, SLC40A1, ZNF546

Column: pcbi.1010761.s009.xlsx-Fib_GEMs-V3812
Genes (18): KRT8, SQLE, RREB1, CCL20, ANKRD44, PRMT2IP, YY1AP1, GAB2, PRPF39, RGS18, STAU2, BRD9, CCN1, MLLT10, SAMSN1, RIMKLB, BEX3, ZNF783

Column: pcbi.1010761.s009.xlsx-Fib_GEMs-V3813
Genes (14): DENND1B, POSTN, OCLN, VIRMA, ACP6, PAK1, HES1, ITM2A, SOAT1, ANKRD28, SAMD4A, GNG8, FOXK1, C19orf47

Column: pcbi.1010761.s009.xlsx-Fib_GEMs-V3814
Genes (13): ZNF248, DYRK2, TTBK2, PDLIM4, AZI2, MRPL10, CXCL2, CLMB, GIMAP5, TYROBP, NPHP3, AMMECR1, RP2

Column: pcbi.1010761.s009.xlsx-Fib_GEMs-V3815
Genes (17): C19orf38, PSPC1, DNAAF2, H2BC5, STX16, SYNE3, MBD3, ADM, POLD4, ARHGEF6, TIGD1, PIKFYVE, CLCN5, RAMP3, TAPT1, PRKACB, TFEB

Column: pcbi.1010761.s009.xlsx-Fib_GEMs-V3816
Genes (18): ANKDD1A, RARRES2, KCNK6, PMP22, HSPA6, EPCAM, ZNF430, CMTM4, SMAD5, LBH, CSTB, PREPL, ZNF784, TBCCD1, BANP, TAB3, ZNF276, XPO4

Column: pcbi.1010761.s009.xlsx-Fib_GEMs-V3817
Genes (15): WDR73, DCAF5, ZNF550, TCF7, VPREB3, TRUB1, GPR155, CHD1L, RFX1, DDIT4, SMIM1, SLC35E3, STRIP1, RAB4B, FILIP1L

Column: pcbi.1010761.s009.xlsx-Fib_GEMs-V3818
Genes (17): ZNF117, MASP1, CDK10, RAPGEF2, TUT7, AOAH, MAN1C1, ACAD8, STRBP, CCN5, CFAP410, FKRP, ZNF567, PILRA, MTG1, THAP6, DSG3

Column: pcbi.1010761.s009.xlsx-Fib_GEMs-V3819
Genes (18): DUOX1, HSPA2, TBC1D24, RAB33B, WWP1, ARHGAP27, ABL2, KMT2C, FOSL2, IFT38, RXRA, GSPT2, KDM4B, ATG13, FAM76A, PBX3, CCDC184, SP1

Column: pcbi.1010761.s009.xlsx-Fib_GEMs-V3820
Genes (16): FBF1, MEGF9, ITGA1, SOSTDC1, DOCK9, ZNF8, TCEANC, PMS1, GATAD2A, XRRA1, HLX, RNF103, FAM193B, RB1, LRRC32, TDRD3

Column: pcbi.1010761.s009.xlsx-Fib_GEMs-V3821
Genes (16): ZNF512, CHERP, SQLE, NOTCH2, CCL8, C2orf42, NOMO1, TCAF2, DUSP5, SERPINB4, ITFG1, IPMK, HES1, RAB8B, ZBTB38, SMPDL3A

Column: pcbi.1010761.s009.xlsx-Fib_GEMs-V3822
Genes (17): CYP2R1, COL4A2, CNOT10, HES4, PRDM15, GADD45A, PTCH2, ARL4A, CWF19L1, SEC16A, TRAFD1, ATF7IP2, NFATC1, ZNF200, TMPRSS11A, LEAP2, RUFY2

Column: pcbi.1010761.s009.xlsx-Fib_GEMs-V3823
Genes (17): ZNF605, CCDC142, ARSG, VAMP1, FTL, REL, PAQR7, BTAF1, WWC3, BRSK1, SULT2B1, KCNG1, DRC12, ZNF394, TAF3, DOT1L, CHD8

Column: pcbi.1010761.s009.xlsx-Fib_GEMs-V3824
Genes (16): NCBP3, CNTRL, NPEPPS, EHMT1, CENPT, ZEB1, ISG15, CCDC9, ZNF776, BRF1, SMOX, PIP, CHRNE, BCAS3, TRMT1, NCOR2

Column: pcbi.1010761.s009.xlsx-Fib_GEMs-V3825
Genes (18): ZNFX1, MTG1, OPN3, GSAP, MMP9, ZNF441, C1orf54, PLEKHG3, EFEMP1, APOC1, PGBD2, ACAP3, ESYT2, CTSV, TVP23C, SERTAD3, SPRR2G, SAMD9L

Column: pcbi.1010761.s009.xlsx-Fib_GEMs-V3826
Genes (15): PPP2R5A, MMP11, AIF1, UMAD1, CLDN15, CD7, COL13A1, APOBEC3G, CDHR3, SP2, ZNF528, NACA2, WNT5A, MICU2, H1-0

Column: pcbi.1010761.s009.xlsx-Fib_GEMs-V3827
Genes (17): MTO1, CTBS, COL5A3, KRABD2, PTGES, RUBCN, ATXN1, ZIK1, TPPP3, LIMD1, MSH3, SIN3A, MYL1, MAP2K7, HS3ST3B1, KLHL2, MROH1

Column: pcbi.1010761.s009.xlsx-Fib_GEMs-V3828
Genes (17): RUFY1, CSGALNACT1, CTBS, AASDH, SLC15A4, NOL9, HERC1, FAM219B, ERGIC1, PRSS22, CYP2R1, RBM34, RUNX1, MAP3K14, VCAM1, LYNX1, ADCK1

Column: pcbi.1010761.s009.xlsx-Fib_GEMs-V3829
Genes (17): IVL, TUBE1, BRF1, ZGLP1, NKAPD1, PTGS2, LSM14B, DDX51, TBC1D5, ASAP1, SATB1, PAQR7, WDR26, ZBTB33, GIGYF1, SPATA2L, IFI6

Column: pcbi.1010761.s009.xlsx-Fib_GEMs-V3830
Genes (15): RASGRP3, H1-0, LENG1, IGSF22, BCAS3, RMDN2, FMOD, PRDM15, KRT75, PRPF3, PCED1B, GEM, FAS, NUP98, MRTFB

Column: pcbi.1010761.s009.xlsx-Fib_GEMs-V3831
Genes (15): AGGF1, P4HA1, SPAG9, DCAF8, CDYL2, UNC13D, B3GALT4, MINDY1, CUL4A, R3HCC1L, MICAL1, RGS3, TRPV2, TSPAN2, BMP2K

Column: pcbi.1010761.s009.xlsx-Fib_GEMs-V3832
Genes (19): UNK, MMP14, MYL9, BPGM, RHCG, TPRG1, SULT1B1, SLC43A1, SERINC5, SMC1A, ORC4, NCCRP1, ENTPD4, AP1S2, LLGL2, ABCA2, ANKZF1, MCTP1, CRTC2

Column: pcbi.1010761.s009.xlsx-Fib_GEMs-V3833
Genes (18): SCO2, TARBP1, HMGCR, PAXBP1, CD38, ZNF26, ALDH5A1, ZNRF1, IDE, OLFM2, TDO2, ANKS1B, USP36, SPINT2, TSC1, TMEM62, ZNF527, RFTN1

Column: pcbi.1010761.s009.xlsx-Fib_GEMs-V3834
Genes (18): ARNT, KCNA3, PRR14L, ANXA1, ZSWIM6, TBC1D5, ARHGEF2, UVSSA, VTI1A, CDC20, PRMT7, SERTAD3, ZNF684, CLK2, ANKRD49, CD24, CCSAP, PANK3

Column: pcbi.1010761.s009.xlsx-Fib_GEMs-V3835
Genes (16): EFR3A, C1GALT1, SPHK1, ZC3H7A, SLC22A15, TIFA, TK1, TSLIG3B, KRT6C, RPS6KA4, TBCCD1, ZNF430, KLF12, ZNF384, XBP1, H2BC11

Column: pcbi.1010761.s009.xlsx-Fib_GEMs-V3836
Genes (14): MED13, CARS2, DEFB1, UACA, ASPSCR1, ZNHIT6, ANKFY1, KBTBD3, DPY19L3, HRH2, PGBD4, ADRB2, AKAP10, CACNA1A

Column: pcbi.1010761.s009.xlsx-Fib_GEMs-V3837
Genes (17): TNFRSF25, SLC37A3, TRIM73, FGFBP3, ATP8B2, ZNF384, WWP2, ADAMTS4, CITED2, THY1, ADAMTS9, POU2F2, CCNA2, PRCP, ZNF48, POU2F1, LEMD3

Column: pcbi.1010761.s009.xlsx-Fib_GEMs-V3838
Genes (16): F8A1, FBP1, CCR2, GATA3, PPM1N, CISH, KLHL20, NBPF12, GABBR1, TNRC18, FHL3, TNFRSF8, RHOBTB3, PRDM8, CKAP4, IL3RA

Column: pcbi.1010761.s009.xlsx-Fib_GEMs-V3839
Genes (18): ZNF775, ASRGL1, SLC39A8, TMEM191C, SEMA3A, MON1B, ANKRD49, BRD10, CCDC7, PHKA2, FAM184B, PGAP1, TMCC1, ERGIC1, LGR6, CBR4, ELF4, WDR82

Column: pcbi.1010761.s009.xlsx-Fib_GEMs-V3840
Genes (18): TAOK2, ZEB1, KIF20B, TREM1, ZBTB16, LCORL, CCL7, IRF4, CAPRIN2, BTN3A3, LRRC75A, DENND11, ZMYND11, APBB1, ALDH5A1, RAB20, PLAGL2, RHBDD1

Column: pcbi.1010761.s009.xlsx-Fib_GEMs-V3841
Genes (18): MTG1, LRRK2, APOL3, CCDC184, SLC26A2, SCYL2, ZBED5, NMB, PPM1A, NPRL3, TFR2, BRD1, MED16, PRKRIP1, SMIM1, MMP19, RNF157, BBS2
